Paper: PMC8446556
Gene lists read by software from the paper's tables and supplementary files (Rummagene). Names were converted to human gene symbols, whatever the organism studied; row order is not kept.

Column: CAM4-10-6546.nxml--Symbol
Caption: the expression data of 87 candidate genes in GSE62254, the LASSO analysis screened out **1**  Information for 10 IRGs signature screened by LASSO Cox regressionBMPR1BGHRIL11RAINHBBNPR3OBP2APTNR3HDMLTAC1TPM2
Genes (10): GHR, BMPR1B, NPR3, PTN, R3HDML, TAC1, INHBB, OBP2A, IL11RA, TPM2
